Paper: PMC3144872
Gene lists read by software from the paper's tables and supplementary files (Rummagene). Names were converted to human gene symbols, whatever the organism studied; row order is not kept.

Column: pone.0019210.s001.xls-Sheet1-Unnamed_11
Caption: 1; the complete list of chromosomal regions identified in this way is listed in **Table S1**  The complete list of chromosomal regions that a) are identified by data from both European-American samples and b) display the most nominally-significant SNPs (genes listed in Table 1).(XLS)  Click here for additional data file
Genes (54): KDM4C SEC14L3 ULK4 CLIC5 BCAS4 RFTN1 MYO16 PTPN14 GRM5 GRID2 HIVEP1 SLC6A5 RGL1 TENM2 CSMD1 ABCC4 SLC6A6 TRHDE ADRB2 MTMR7 FLRT2 CADPS CSRNP3 GPR141 LAMA2 NDUFA10 ASTN2 GRIP1 BMP2 ADCY2 SMOC2 CTSC TRAPPC9 SLC10A2 CFAP61 MICAL2 SAMD5 FAT3 APP NOTCH4 CDH13 SASH1 NCALD UBASH3B FAM135B DSCAM HTR5A ZNF385D GABRA5 DLGAP2 HABP2 EYA1 NOS1AP MC3R

Column: pone.0019210.s002.xls-Sheet1-Unnamed_11
Caption: 2; the complete list of chromosomal regions identified in this way is listed in **Table S2**  The complete list of chromosomal regions that a) are identified by data from both African-American samples and b) display the most nominally-significant SNPs (genes listed in Table 2).(XLS)  Click here for additional data file
Genes (92): CUX2 MYO10 FANK1 JAKMIP1 PCOLCE2 FBXL17 PTPRK FRMD4A ARSB NIBAN2 MINAR1 MACROD2 FAM163A IGSF5 ASIC2 PRR5 IRF2 TMEM260 ADAMTS17 PAPLN RBMS3 TOX2 CHN2 TTC29 DIP2A GIMAP6 RAB36 PTGS1 SMYD3 UBASH3B CADPS KIF26B SORBS1 CDYL2 CCBE1 OSGIN1 CACNA2D4 SLC6A11 ETS2 ATP2C2 DSCAM CD9 CSMD1 MVB12B HLF CTDSPL GLIS3 ANK3 PDLIM5 TTC32 TIMD4 PRSS55 PALM2AKAP2 NEDD4L PRKG1 ZSWIM6 LRRK1 BCL2A1 SCN9A CLYBL RNF186 RPS6KA2 GRM7 DNAH11 NDUFA12 UROS COL15A1 TMEM9 SIGLEC5 AKAP6 STK32B GRB10 FAM13A TSHZ2 KCNIP4 GSX2 RYR3 LBP NELL1 RLBP1 OR10T2 DPP6 ABHD2 CDH13 LEPR SERPINA12 NEIL3 SYNE1 THSD7A DPT DNM3 ADGRA3
